Paper: PMC4200776
Gene lists read by software from the paper's tables and supplementary files (Rummagene). Names were converted to human gene symbols, whatever the organism studied; row order is not kept.

Column: ijms-15-16153.nxml--Nutrient
Caption: work has focused on the impact of obesity on nutrient transport and fetal overgrowth (**Table 1**)  Changes in expression level (protein or mRNA) and activity of the glucose, amino acid and fatty acid transporters in the human placenta associated with different pregnancy conditions 1,2GLUT1GLUT3GLUT4System A(SNAT1,2,4)System L(LAT1-4)LPLEndothelialLipaseFATP4FAT/CD36FABP1FABP3FABP4FABP5FABPpm
Genes (10): SLC2A1, FABP4, LPL, SLC2A3, FABP5, FABP3, SLC2A4, SLC27A4, FABP1, GOT2
